Paper: PMC6296349
Gene lists read by software from the paper's tables and supplementary files (Rummagene). Names were converted to human gene symbols, whatever the organism studied; row order is not kept.

Column: fncel-12-00479.nxml--Unnamed_0
Caption: PC of all experimental groups at 19 days after surgery are presented in Table **2**  Cellular densities of diverse interneuronal populations in the PC of the sham animals, sham animals treated with EX-4, pre-motor PD model and model treated with EX-4GAD-67PVCBCRCCKSOMNPYVIP
Genes (5): CCK GAD1 GRHL3 NPY VIP
